Gene lists read by software from the paper's tables and supplementary files (Rummagene). Names were converted to human gene symbols, whatever the organism studied; row order is not kept.

Genes (1140): IGFBP5, PRKX, INA, SLC35G1, MSH4, ADAMTS20, HACL1, PDE1C, ZFYVE1, ALDH1L2, NIPAL1, RHOB, SH2D3C, SRRM4, DLEC1, COL12A1, ARHGEF28, ULBP1, RPN1, LITAF, SNTB1, PHF23, COXFA4, CYRIA, WARS1, MTHFD1L, CA11, DLC1, NR2F1, ADAM28, P4HB, RTF2, TTK, POLR3A, PRKD1, CDKN2C, SLC38A1, ZNF544, ARPC1A, HUWE1, CHD8, GSTM2, GNL1, CHAC1, MECP2, NRXN3, CYBRD1, HSPA9, BNIP3L, OCRL, VWA5A, SFXN3, IFIT1, CHRNB1, DNHD1, SPEN, YWHAB, GRIN2A, THYN1, ADCY6, DGKG, LHX4, CFAP144, MAP6, PBX3, SCD, LOX, CRTAP, SUOX, TUBB2A, BEX1, KIT, SPRED1, CA8, CRTAC1, CDC42, ALDH5A1, ADORA1, CAPN5, CIT, NOL4L, ATP2B4, ZNF445, RUFY3, PITRM1, ARC, EPPK1, RTL5, PKD2, PLEKHA7, APBB2, RPL21, ACP6, VAMP2, PAFAH2, CRIM1, TMED2, GTF2IRD2, CRELD1, NXPH2, NUDT2, HIVEP2, SH3BGRL3, PDZD2, ERI1, TNIK, TNFAIP3, PAK5, IL13RA2, KIF5C, CHD4, BCORL1, CREB3L2, RTP1, MID2, JUP, LRP2, PKP2, APBB1, TRIM52, C2CD4C, ARPP21, ZNF551, PRRT2, HKDC1, SH3BP5, CHST2, TCEA1, CDC25C, ACAA1, TOM1L1, TMEM209, SLC44A1, VIM, ZNRF3, TBC1D9, SART3, NPL, BCL11B, GREB1L, PGM5, TARS1, NFATC3, VCAN, MYT1, SYT1, GNAS, CARS1, STT3B, TMEM47, PDZD7, EIF2S3, SLC9A6, UGDH, DBI, ADD1, APBA1, KIAA1549, STK17B, EID2, CENPI, HSDL1, CAP1, MYBPC1, RIMS1, GPRASP2, CEPT1, VPS16, SGCG, SYNRG, ANK1, ACVR1B, NEBL, GADD45B, CEP192, LAMA2, SLITRK5, PDE2A, RIMBP2, DNAJB11, HYOU1, ULK3, HEXIM1, RAG1, LMTK2, GNG4, OAZ2, BAZ2A, YTHDF2, E2F7, HSP90B1, EXPH5, PMP2, SNCG, TMEM35A, SCRG1, DUSP8, FBLIM1, IARS1, ANKUB1, C20orf96, MRPL34, RCN1, FHL2, EHD3, LAMA4, KDM1A, KIF20A, SLC1A4, SEMA4G, VEGFA, NCOA2, ATP5MC1, TPX2, SLC33A1, SAP30, ARID1A, P4HA1, HTATSF1, PYCR1, PAQR5, CREB3L1, NR3C2, SLC12A5, PIP4K2B, SBF2, PAPSS1, NRSN1, AHNAK2, FNDC3B, PDE4C, KMT2A, PBX1, POMK, EIF4EBP1, UBAP2L, SNX9, YWHAE, PLEKHB2, AP3B2, MNX1, JAKMIP2, CLIC4, SOX21, ATXN1, NPR3, LRRC2, ARID3A, DBF4, GABARAPL2, ADRA2A, COX6A1, LPAR1, AKR1C2, PCYT1B, AKAP6, SLC4A8, KCTD16, MCF2, NDRG4, CPE, DOCK10, CLXN, TECTA, PSMC2, ZMYM3, ERAP1, ASIC4, YWHAG, DIRAS3, STRIP2, USH2A, NDC80, STX1B, AHNAK, LRRN1, KIF15, CALM3, KDM5B, G3BP2, SLC6A5, JUNB, UBE2Z, TAS2R4, YBX3, RAVER2, GAD1, CLTB, CACNA2D3, DIAPH3, NAPB, RPRM, SLC7A2, SERP1, PPP2R5D, UBE2H, MOV10L1, ATP6V1A, ST8SIA3, EWSR1, WWC2, WDR86, GPR137B, ATF7IP2, TMTC2, VPS53, UBR4, PGM3, AARS1, ZNF343, CDK5, ANP32B, PDPK1, CHPT1, SON, MTTP, ZMYND8, GGT7, TRIM32, NUDT4, PCDH10, CNTNAP3B, H2AJ, SYN1, MYL6, CA5B, ZNF33B, ZNF576, GAP43, FAM222B, CFAP54, SHF, RPS6KL1, CRABP2, DACH1, MKX, STX3, TRIM2, RCBTB2, SRP14, DLG2, MTLN, CCNB1, EBF2, KIAA0930, PABPC1, UNC5B, CKS1B, ETV5, MPP2, TRPC4, SOX1, GFAP, PSMD2, BOLA3, R3HDM4, KCNMB4, FOXN3, CTNNA2, MAP1A, ATP6V1G2, MAGEE1, PLA2G3, C14orf132, PDIA4, FAM234B, GNAI1, TRIB3, NKRF, MAP1LC3B, TMED5, LASP1, PSEN1, ANKFY1, CNP, KIF5A, CACNG5, GAD2, VPS37D, YWHAQ, NPM1, AKNA, LONRF2, BRF2, ABCA7, RPS20, SLC1A5, STXBP1, ATP5F1B, NFASC, MTFR1, RIPOR2, SURF6, DCLRE1C, CRACD, TMEM44, LCN9, SLC12A8, GABRQ, BCAT1, MASP1, NUSAP1, CFAP126, SCG2, ATP5IF1, STMN4, KMT2E, TPP2, TUBA1A, RPS23, TOP2A, ADD2, NXPH3, SNAP25, NPC2, NDUFA6, RUSC1, CACNA1D, GOLGA8A, CXXC4, PCK2, XPOT, JUN, KIF23, LGI2, VGLL3, NEFL, PRRG3, RBFOX2, GPR162, PBK, CLASP1, EIF4EBP2, CNTN1, GON4L, GPC6, ZKSCAN1, MAML3, RELL1, AKR1C1, YKT6, PRIM1, ANTXR2, EIF2S2, MFAP3L, XKR4, YARS1, ABLIM1, NSG1, KIF4B, CIB2, ACSL4, CRISPLD1, PNPO, TSC1, FMN1, ATAT1, MGAT5, EIF3E, NCBP3, TRIM46, CGN, SNX25, TRAFD1, CBS, PNPLA1, USP3, TERF2, GPR12, AP2M1, SLC25A4, RTKN2, AK4, NYNRIN, PRRC2C, PEBP1, SHMT2, PARD3B, ATL1, PLEKHA6, MAP3K12, ZNF395, SVEP1, CDC42BPA, ZNF608, KIDINS220, EPRS1, SIAE, FOCAD, HDAC9, PIP4P1, SRPK2, CCDC51, MSRA, COG1, ARHGAP17, ECT2, ZCCHC12, RPLP0, ADAM19, JPT1, BCL9, FAM131B, PHGDH, NTAN1, NAV1, PLA2G4C, RHOU, HSPA12A, SLC3A2, INPP5B, SLC32A1, EEF1A1, FDX1, POU4F2, SAMD5, CIMAP3, FRY, FBXO21, SMARCC2, KCNJ16, SPAG17, CANX, ATP6V1E1, MND1, VLDLR, CA2, NFE2L2, MXRA5, ATP8B2, MLLT11, SELENOS, CRELD2, LGI4, MET, AK7, DEPP1, KLHDC7B, TNS1, DQX1, DDIAS, RYK, WDR1, WDFY2, SLC25A26, LRRN4CL, AOC3, ADM2, FBXO2, NDRG3, BCL11A, MFAP4, MAPRE3, EIF3F, UQCR10, CACNA1G, XBP1, CNR1, MAP2K5, LAMTOR4, H3-3B, KCTD15, KCNC1, NMNAT2, GRK5, BMP7, NPAP1, ADGRA3, ERO1B, DYNC1H1, UBQLN2, KIRREL1, FHIP1A, FAM168A, CLP1, THSD4, TPBG, DCAF7, OLFM1, RUSC2, DAAM1, RNASET2, CDK6, GRAMD1C, HDAC5, PCDH1, EIF2A, PRICKLE2, KIF27, UAP1, KIAA1549L, GPR21, MCF2L, FOS, MADD, BASP1, LPCAT4, FTO, SERPINI1, TTC17, NFE2L3, NRSN2, SMCO2, GNAL, TOMM40L, CNPY4, HK2, ATXN7L3B, FICD, NGB, KIF1B, CD44, PPIB, IQCN, E2F1, DMGDH, PTGER2, PDIA3, PSPH, TMEM200A, PCDHB8, MICU1, HECTD4, CFAP47, PGGHG, CFAP61, EP300, RAB6A, SAMHD1, WRN, DLGAP5, SAFB, ENPP2, PARPBP, TXNIP, FUS, TERF2IP, NPC1, NAP1L4, KITLG, EPB41L4A, C3orf52, DERL2, SFMBT2, ENDOD1, DCAF4L1, GAS7, CAPZB, BACE2, IK, NEUROG2, RND2, TCAF1, RBP1, TMEM59L, HERC1, LAMA1, BUB1, IRGQ, AMPD3, ARL3, SLC15A2, UGGT1, MB21D2, RAMACL, CEP70, ANTXR1, SLC7A11, TSPYL1, UBL5, CHGA, EID3, XPR1, KNL1, MIMS2, ESRRB, KLF7, GRB2, TMEM169, KPNA6, HNRNPM, CERS6, SPTBN1, PLOD2, PFKM, SLIT3, STEAP3, HMOX2, PJA1, LYZ, CYB561A3, UGP2, SYP, CYB5D2, CNNM1, MAPT, TAL1, PTPN1, C6orf118, LYSMD1, PCBP2, MINDY1, SERPINI2, HSPA4, CORO1C, TBL1X, PPP2R2B, BDH2, TMEM50B, CEBPG, ARHGAP11B, COX6C, YWHAH, MEAK7, STARD4, ATP2A2, RPS6, PRICKLE4, ZSWIM5, POC1B, TSEN15, MAPK11, STX16, NEMP2, VAT1, LONRF3, PGM2L1, DNAJC6, AFAP1L2, MCFD2, CLIC5, PSENEN, CEP55, SEC11C, SELENOK, KCNG1, TRIM5, SCUBE3, MTHFD2, PCYOX1L, SLC29A1, TANC2, KLHL42, HMGB2, SLC7A3, DDR2, SETX, KCNB2, PLA2G4A, NIBAN1, RNF180, CARMIL1, WDR82, TMA7, IST1, STT3A, SPATA18, NES, ZFHX4, SRRM1, DACT3, GNB1, HK1, LINGO1, RAB15, ADD3, CCDC184, CEND1, ERC1, ABCC5, L1CAM, KCTD10, KIF3C, EIF1, NAP1L2, FANCB, KIF18A, ACHE, MAN2A1, NPPC, HERPUD1, DNAH2, TUBB, TRIM66, ASNS, ACTB, CCDC24, MORC4, JDP2, NLK, GLDN, PTPN21, ANK2, SOWAHA, NFS1, LARS1, SCRN1, TPPP, RPS15A, AKR1B1, ANLN, NALF1, SMAD9, PDK1, TUBB2B, AP2A2, LRRN2, SLC7A1, SEL1L, PDGFRA, SIK3, PRKACA, BTN3A1, ACTR1A, SCHIP1, EPB41L1, PIP5K1B, ST3GAL6, CLTC, NDUFA12, DDX24, CCNB1IP1, DPYSL2, RMND5A, GRM5, NADK2, KISS1R, GSPT2, TGFB1, NWD2, NUF2, APOLD1, ID4, BICD2, GLYR1, PACRG, GBF1, ITSN1, PAFAH1B2, B4GALT5, SGSM3, JAG2, SYT7, KLHL9, SESN2, CCNA2, SULT4A1, FXYD6, RNASEH2B, NOP10, C1QL4, RASD2, MAP2, CKMT1A, ERVK3-1, CLIP1, AURKA, AOPEP, HNRNPH2, CLSTN3, CRYBG3, DIPK1A, CSAD, STAT3, MTSS1, SALL2, ADAM32, EME2, CEBPB, ALDH7A1, KRABD2, SERPINB6, EMILIN3, SV2A, EDARADD, SYNJ1, SRD5A3, GFOD2, PDIA6, LSM11, PLCZ1, USP16, KIF26A, DIO3, SYT11, KLF10, IGF2, MYBL1, MYO18A, PORCN, GDPD5, NCAPD2, ASS1, FBXO44, CALM1, ADRA1A, SMURF1, SPCS3, AKNAD1, HPCA, ROBO1, OPCML, THRB, XRCC5, PRELID2, NUDT16, SLC27A2, WIPI1, CFAP90, FJX1, MSRB2, URI1, CCNB2, GAB2, ABCA6, WDR47, CUX2, TPM4, C11orf87, GABRB2, ATP6V0E2, P4HA2, RASGEF1B, KLHL13, ALPL, TLN2, MAP1B, SMAP2, DNAH11, EDEM1, EFR3B, MAPRE1, B3GALT5, PKHD1L1, LIMK2, CRMP1, CDK5R2, MTA2, RTN4, ANKRD17, NR3C1, TINCR, TSPYL4, MPHOSPH8, NEDD4L, CCND2, SLC7A5, TCTA, AMIGO2, NTM, NSF, MANF, PKP4, TMEM81, SUPT16H, DYNLL2, INTS9, TXN, COLGALT2, GOT2, GABRG3, NOP16, TMED10, SGPL1, CDH23, ZNF34, DCTPP1, RIDA, FBL, POLQ, GRM7, ACAD8, GCNT1, NFKBIB, NELL1, ZSCAN30, IGSF5, DNAJC10, DRC1, SHROOM3, DNAJC3, NEFM, SRRM5, SNX5, ASPH, TMPRSS7, SUPT5H, NAP1L3, GPR83, STX1A, ENC1, MAGED1, NSMAF, NIPSNAP1, PIF1, DIDO1, SPTAN1, PDCD4, SECISBP2, SSTR2, MARCKSL1, TRAPPC3L, ATP6V1H, RUBCN, ARF3, NEDD4, DCAF5, HCN3, TRIM22, SEC63, FAM227A, RAB3B, RPS3A, NGRN, RNF152, KIFAP3, CKAP2L, ANK3, ASXL3, PCDHAC1, IFIT2, C5, JAK1, ERO1A, ATF5, TRAPPC1, UBC, PLPP6, NEMP1, DCX, UTP3, SERPINE2, NUCB2, LAMB1, THRAP3, DEPDC1, TBC1D24, MAGEF1, PUM3, NDUFB6, COPS4, DYNLL1, CHRNB2, AKAP1, DOCK2, ACAP3, MTMR10, TPST1, NISCH, POLR2A, ARHGEF25, GXYLT2, TUBB4A, ALG5, FCHSD1, NIPAL3, TP53INP2, HIC2, DIP2B, PTPN13, TLCD1, GTSE1, DYM, SF3B3, LYN, ARHGAP11A, THEM4, BEX4, VWA3A, CLCN4, SSR3, SCN2A, KDM5C, TRAPPC3, IKZF4, BRCA1, GUCY1A2, STC2, ARPC2, CSTF2T, GPR179, CEP112, BMP8B, NEUROD1, OSTC, MLEC, CSRNP2, FAM107A, ARMCX2, CFL1, DCLK1, ATP5MF, FAM9A, SOX6, ACLY, PROM1, MDC1, OGDHL, CSRNP3, GNG3, DPYSL3, RGL1, NEK2, PPFIA3, HSPA5, KIAA0513, FAM216A, SSH2, SCML4, SLC39A14, PSAT1, MYO5A, SGO1, RHOBTB3, BEND6, PIK3R3, CDCA2, PXDC1, CUBN, DLG3, RAB6B, UBE2O, TRAM1, DNAJB9, FLRT2, AKAP19, UBA1, TMTC1, NBEAL2, NDUFA2, KIF14, TAF1D, PEX13, MMRN2, MAPRE2, CALR, PCYOX1, NAA40, PMAIP1, NDUFS2
Column: NIHMS1537448-supplement-SI_dataset_1.xlsx-SYNERGY-FDR10-Gene_name
Caption: conducted RNA-seq of 21-day NGN2-excitatory neurons with SNAP91 and TSNARE1 CRISPRa/i (Supplementary Fig. 3A–D, **Supplementary Dataset 1**)

Paper: PMC6778520 (part 22 of 22)
